Gene lists read by software from the paper's tables and supplementary files (Rummagene). Names were converted to human gene symbols, whatever the organism studied; row order is not kept.

Genes (39): RPL15, RPS13, ABI1, NCKAP1, BRK1, RPL7A, RPS4X, RPL14, RPS2, RPS9, RPL3, NPM1, RPL27, ANXA2, RPLP2, RPS20, PPP2CA, PPP2R1A, PPP2R2A, YBX1, STRN, RPLP0, RPL4, CYFIP1, RPS3, PPP2R5D, RPL18, RPL6, PPP2R5E, RPL31, RPL18A, PPFIA1, RPL9, RPS25, RPS8, RPL11, RPL7, NHSL1, CDSN
Column: 41467_2023_39276_MOESM4_ESM.xlsx-Results-Gene_names
Caption: retrieved the WRC without WAVE but containing NHSL1 instead (Fig. 2e and Supplementary Table **3**)  Supplementary Table 3

Genes (7): WASF3, CYFIP1, WASF1, NHSL1, BRK1, ABI1, WASF2
Column: 41467_2023_Article_39276.pdf-4-FLAG-GFP

Genes (9): PPP2CA, NHSL1, CYFIP1, GAPDH, NCKAP1, BRK1, WASF2, ABI1, PPP2R1A
Column: 41467_2023_Article_39276.pdf-5-Unnamed_0

Genes (5): BRK1, CYFIP1, WASF2, TBCB, ABI1
Column: 41467_2023_Article_39276.pdf-8-L1_1-123_-

Genes (7): ABI1, WASF2, PPP2R1A, CYFIP1, NCKAP1, BRK1, PPP2CA
Column: 41467_2023_Article_39276.pdf-17-Unnamed_0

Genes (212): RPL18A, RPL10, CRYBG3, PPP2R1B, JAK1, RPL27, PDCD10, TUBB4B, RPL21, YBX1, RPL17, RPLP0, RPL24, CEP350, GNL3, RPL32, IER2, RPS12, PPP4C, AIFM2, RPL38, C1QBP, RPL13A, PPP2R2A, SLC25A3, INTS7, RPS24, CCNG1, TRIM24, SLC25A5, NCKAP1, RPL34, LIMD1, RPL11, PTPDC1, ZC3H14, CTTNBP2NL, KCTD5, INTS1, SLC16A3, TSEN34, CRYBG2, KIAA1217, CRTC3, RAB11FIP5, PPFIA1, VIM, RPL18, KIF22, RPL7, SIKE1, PPFIA3, INTS5, KCTD3, RPS4X, PRMT5, DOCK7, DYNLL1, SERBP1, PLEKHA6, PPME1, RPS20, PPP4R1, MTCL2, SLC20A1, PPP2R5E, ROCK1, ANKLE2, LPP, PKP3, RPS26, INTS3, RPLP2, ABI1, PPP2R5B, REPIN1, RPL31, SLC25A6, HNRNPU, RPS16, STRIP2, STK38L, BRK1, RPS13, CAPZB, CDCA4, DDX3X, ECSIT, SIK2, RPS27, RPS15, PABPC1, HNRNPF, NUCLEOLIN, PABIR1, CYFIP1, NADK, RPL29, RPS25, PPP2R3A, RPL7A, TSEN15, LIMCH1, H2AC14, PSMC3, NDUFAF1, PPP2R1A, RPL36, TBC1D4, AXIN1, RPL26, RPS6, RPL10A, SRSF3, CRACD, SLC25A11, RPS6KA4, RPS15A, NHSL1, ATOSB, RPS3A, RPL12, PPP2R5D, STRN3, RPL23, SLMAP, CRIP2, HSPA1A, RPS2, SLC2A1, FOXC2, STK24, STK38, PPP2R5A, INTS6, CNBP, RPL9, CAPZA1, PPP2R3C, CCDC6, MOB4, ECHDC1, KRT86, SNRPD3, SERTAD4, PPP2R3B, IER5, MTCL3, RPS28, RPS23, RPL4, PLEKHA5, TUBA4A, KIF11, RPL23A, MTREX, SET, RPL14, SHROOM3, MTCL1, SLAIN2, PPP2R5C, INTS8, STRN4, PTBP1, STRN, TRIM29, PPM1B, RPL3, RPL15, RPL6, TBCCD1, CEP43, TUBB6, H2BC13, PPP2CA, TRIM28, HNRNPK, CKAP5, H1-2, LRPPRC, FGFR1OP2, RPL13, SNRPB, FAR1, PRR14L, RPL30, EIF4B, PPFIBP1, PPP1R13L, RPL27A, PPP2R2D, PPP2R2C, RPS10, RPS7, DDX5, RPS14, PPP2CB, TIPRL, RPS8, FAM13A, ARHGEF2, STRIP1, ARHGAP32, RPL8, FECH, SGO1, ZNF143, RBL1, INTS2, RPL35A, SIK3
Column: 41467_2023_39276_MOESM3_ESM.xlsx-Primary_Data-Gene_names
Caption: To decipher how PPP**2**  Supplementary Table 2

Genes (128): PPP2CA, RPL10, PPP2R1A, PABPC1, SIK2, RPL10A, RPL18A, C1QBP, SLC25A6, KIF11, SLAIN2, CNBP, RPL32, YBX1, NCKAP1, PPP2R3B, RAB11FIP5, NHSL1, CEP350, PLEKHA6, RPL12, ATOSB, RPL13, RPL11, RPS4X, STRN3, ANKLE2, ABI1, H4C1, CCNG1, PPFIA1, TUBA1A, SIKE1, PPP2R5B, RPL26, RPL13A, EIF4B, PPP4R1, PPP4C, H1-2, RPL27, VIM, H2AC14, RPS16, PPM1B, RPS3A, RPS9, TBC1D4, TSEN34, CYFIP1, FGFR1OP2, PPP2R3A, SLC16A3, CDCA4, PPP2R5D, FECH, RPS15A, TBCCD1, STK24, KCTD5, RPL4, TUBB, TUBB4B, ARHGEF2, ECHDC1, NPM1, STRIP2, RPS20, RPL3, RPS13, RPL7, STK38, STRIP1, RPS8, HNRNPK, RPL36, LIMD1, MOB4, PPP2R2D, MTCL1, RPL8, PPP2R5C, HSPA5, WDR77, VDAC2, PLEKHA5, CCDC6, DOCK7, PPME1, STRN, RPL6, PPP2R5A, RPL7A, DDX3X, PPFIBP1, FAR1, RPL17, RPL29, REPIN1, RPL30, PRMT5, JAK1, RPL14, PPP2R1B, CRTC3, STRN4, PPP2R2A, VDAC1, PTPDC1, SLC25A3, RPS24, LPP, RPS11, RPL23A, SET, PPP2R5E, RPLP0, SGO1, CTTNBP2NL, RPL18, DYNLL1, SLMAP, KIF22, RPS3, CEP43, RPL34, TIPRL, PABIR1
Column: 41467_2023_39276_MOESM3_ESM.xlsx-Common-Gene_names
Caption: To decipher how PPP**2**  Supplementary Table 2

Genes (44): INTS8, TRIM29, PPFIA3, PKP3, RPL23, RPS10, RPLP2, ZNF143, ROCK1, KIAA1217, MTCL3, IER5, ISG15, CAPZB, BRK1, CRIP2, PRPSAP2, KIF20B, ECSIT, CAPZA1, CRYBG2, SERBP1, RPS2, LRPPRC, RPL9, SERTAD4, SLC20A1, NDUFAF1, INTS6, PPP2R3C, CRYBG3, PRPS1, NHSL1, KRT7, MTCL2, RPL38, HNRNPU, SLC25A11, SLC2A1, INTS1, RPS14, RPL24, NUCLEOLIN, PRR14L
Column: 41467_2023_39276_MOESM3_ESM.xlsx-Unique-Gene_names
Caption: To decipher how PPP**2**  Supplementary Table 2

Genes (40): NHS, CALML3, RPL18, NHSL1, BRK1, ALDH18A1, RPLP2, NCKAP1, RPS25, SRGAP3, RAPH1, RPS13, RPL27, RPL8, RPL11, ABI1, CYFIP1, TUBB, RPS15A, RPS20, BAIAP2L1, RPS2, HOMER1, WASF2, HSPA9, WASF3, WASF1, RPL24, RPL10A, TBC1D2B, RPS3, HOMER3, PPP2R1A, ARG1, RPL7A, SERPINB3, RPL7, BAIAP2, NHSL3, CYFIP2
Column: 41467_2023_39276_MOESM2_ESM.xlsx-Primary_data-Gene_names; 41467_2023_39276_MOESM2_ESM.xlsx-ANOVA-Unnamed_15
Caption: After the two successive FLAG and GFP immunoprecipitations (Fig. **1**)  Supplementary Table 1

Genes (17): CYFIP1, NHSL3, ALDH18A1, WASF1, RAPH1, RPL18, RPS2, NCKAP1, RPL7, NHS, CYFIP2, RPL8, WASF2, NHSL1, PPP2R1A, BAIAP2, RPS20
Column: 41467_2023_39276_MOESM2_ESM.xlsx-Post-hoc-Multiple_Comparisons
Caption: After the two successive FLAG and GFP immunoprecipitations (Fig. **1**)  Supplementary Table 1

Genes (7): NHSL3, BAIAP2, WASF3, NHSL1, NHS, WASF2, ABI1
Column: 41467_2023_39276_MOESM5_ESM.xlsx-Table_S4-Gene_names
Caption: analyzed exponentially growing MCF10A cells, because we found that starvation down-regulates WSC (Supplementary Fig. **4**)  Supplementary Table 4

Paper: PMC10272187
